Gene lists read by software from the paper's tables and supplementary files (Rummagene). Names were converted to human gene symbols, whatever the organism studied; row order is not kept.

Genes (1773): ABHD11, ABHD16B, ACKR1, ACP4, ACTA1, ACTBL2, ACTL7A, ACTL7B, ACTL9, ACTRT2, ADAD2, ADCYAP1, ADM, ADM2, ADM5, ADRA2C, ADRB1, ADRB2, AGAP2, AHSP, AJM1, AK2, ALDH1B1, ALKBH7, ALPG, ALPI, ALPP, AMH, ANKLE1, ANKRD33, ANKRD63, ANKRD9, ANP32D, ANTKMT, APCS, APEX1, APOA1, APOA2, APOA4, APOA5, APOC2, APOC3, APOE, APOF, APRT, AQP12A, AQP12B, AQP5, ARF6, ARL14, ARL16, ARL4A, ARL4C, ARL4D, ARMH2, ARMS2, ARSA, ART5, ASB6, ASCL1, ASCL2, ASCL4, ASPDH, ATF4, ATOH1, ATOH7, ATP5F1D, ATP5ME, ATP5MGL, ATXN3, ATXN7L3B, AURKAIP1, AURKC, AVP, AZU1, B3GALT6, BACC1, BAK1, BARX1, BGLAP, BHLHA15, BHLHA9, BHLHE23, BHLHE40, BIRC5, BIRC7, BLID, BLOC1S3, BLOC1S4, BOD1L2, BORCS6, BRICD5, BSG, BST2, BTBD6, BTG1, BTG2, C10orf120, C10orf62, C10orf95, C11orf86, C11orf91, C12orf71, C16orf90, C17orf100, C17orf107, C19orf33, C19orf73, C19orf84, C1QA, C1QL2, C1QTNF12, C1QTNF8, C1orf122, C1orf74, C20orf141, C20orf202, C21orf140, C22orf15, C2CD4B, C2CD4C, C2CD4D, C8G, C8orf48, CABS1, CALHM6, CALML3, CALML5, CALML6, CAMK2N1, CAMK2N2, CAPNS2, CAPS, CAPZA3, CARD18, CARTPT, CAVIN3, CBLN3, CBR1, CBX4, CBY3, CCDC166, CCDC182, CCDC184, CCDC185, CCDC188, CCDC54, CCDC71L, CCDC78, CCDC8, CCDC85B, CCER2, CCIN, CCL1, CCL11, CCL13, CCL19, CCL2, CCL20, CCL21, CCL3, CCL3L3, CCL4, CCL4L2, CCL7, CCL8, CCN1, CCN2, CCN4, CCT8L2, CD14, CD209, CD52, CD68, CD7, CDC34, CDC42EP5, CDKN1C, CDKN2AIP, CDKN2D, CDRT15, CDRT15L2, CDT1, CEBPA, CEBPB, CEBPE, CEND1, CENPB, CEP19, CER1, CETN1, CFAP126, CFAP184, CFD, CFL2, CGB1, CGB2, CGB3, CGB5, CGB7, CGB8, CH25H, CHCHD10, CHMP1B, CHST14, CHST2, CIB1, CIMAP1A, CIMAP1B, CIMAP1C, CIMAP1D, CIMIP2A, CIMIP2B, CITED2, CITED4, CKS1B, CLDN17, CLDN22, CLDN23, CLDN24, CLDN25, CLDN3, CLDN8, CLDN9, CLDND2, CLEC11A, CLEC14A, CLEC2D, CLEC4G, CLEC4M, CLIC3, CLPS, CMA1, CMTM5, CNTF, COMTD1, COX6A1, COX6A2, COX7A1, COX8C, CRB3, CRCT1, CRIP1, CRP, CRYAA, CRYBB3, CRYGA, CRYGB, CRYGC, CRYGD, CSF3, CSH1, CSH2, CSHL1, CSNK2A3, CST1, CST2, CST4, CST5, CST6, CTAGE1, CTRB2, CTSG, CTU2, CTXN1, CXCL10, CXCL16, CYBA, CYCS, CYP2W1, CYSLTR2, CYSRT1, CYTL1, DBX1, DCXR, DDI1, DDI2, DDIT4L, DEFA1, DEFA1B, DEFA3, DEFA4, DEFA5, DEFA6, DEFB1, DEFB103A, DEFB103B, DEFB113, DEFB115, DEFB127, DEFB128, DEFB129, DEFB132, DEFB134, DEFB135, DEFB136, DEFB4A, DEFB4B, DERL3, DIO3, DLX2, DLX3, DLX4, DMRT2, DNAJC30, DNASE1L2, DPM2, DPM3, DPPA3, DPPA5, DPRX, DRD1, DRD4, DUSP1, DUSP23, DUSP28, DYNLT4, EBLN2, EDDM3A, EDDM3B, EID1, EID2, EID2B, EID3, EIF3G, EIF5AL1, ELANE, EMC6, EMC9, EN2, ENHO, ERICH4, ERLN, ERVV-1, ERVV-2, ESCO1, ETV2, EVA1B, F2RL3, FAAP24, FABP7, FADD, FAM163B, FAM170B, FAM174C, FAM181B, FAM187B, FAM209B, FAM241B, FAM25A, FAM25C, FAM25G, FAM43A, FAM43B, FAM50B, FAU, FCF1, FEM1A, FERD3L, FFAR1, FFAR3, FGF21, FGF22, FGF4, FGFBP1, FGFBP3, FIBIN, FITM1, FJX1, FNDC10, FNDC11, FNDC9, FOS, FOXB2, FOXC1, FOXC2, FOXD3, FOXD4, FOXD4L1, FOXD4L3, FOXE3, FOXF1, FOXF2, FOXI1, FOXI2, FOXK2, FOXL1, FOXQ1, FOXS1, FRAT1, FRAT2, FREY1, FRG2B, FSCB, FSTL3, FTL, FTMT, FUOM, FUT7, FXYD1, FZD10, FZD2, FZD7, FZD9, G0S2, GABARAP, GADD45B, GADD45G, GALR2, GARIN4, GARIN6, GDF2, GFER, GFRA4, GGT6, GGTLC2, GH1, GH2, GHSR, GJA10, GJA4, GJB2, GJB3, GJB4, GJB5, GJD2, GK2, GLG1, GLTPD2, GMCL2, GNG13, GNG8, GNRH2, GP1BA, GP1BB, GPHA2, GPIHBP1, GPR108, GPR148, GPR15, GPR150, GPR151, GPR21, GPR25, GPR27, GPR31, GPR32, GPR33, GPR45, GPR52, GPR6, GPS2, GPX1, GPX4, GRIN3B, GSC, GSC2, GSX1, GTPBP8, GTSF1L, GUCA2A, GUCA2B, GZMB, GZMH, GZMM, H1-10, H1-7, H2AC20, H2AC21, H2AC25, H2AX, H2BC26, H3-4, H3-5, H3C13, H3C14, H3C15, HAMP, HAND1, HASPIN, HBA1, HBA2, HBB, HBD, HBG1, HBQ1, HBZ, HCAR2, HCAR3, HCFC1R1, HCRT, HCST, HDDC3, HDGFL1, HDHD3, HELT, HEMK2, HEPN1, HES1, HES3, HES4, HES5, HES6, HES7, HEY1, HIGD2A, HILPDA, HINT2, HMGN2, HMX2, HMX3, HNRNPCL1, HNRNPCL4, HOXA4, HOXB1, HOXB5, HOXC4, HOXC5, HOXD1, HOXD12, HOXD13, HOXD4, HOXD8, HOXD9, HPDL, HRAS, HRCT1, HSPA6, HSPB1, HSPB3, HSPB6, HSPB9, HTR1B, HUS1B, ICAM4, ID1, ID3, ID4, IDH3B, IER5, IFI27L2, IFITM1, IFITM2, IFITM3, IFITM5, IFNA1, IFNA10, IFNA13, IFNA14, IFNA16, IFNA17, IFNA2, IFNA21, IFNA4, IFNA5, IFNA6, IFNA7, IFNA8, IFNB1, IFNE, IFNK, IFNL1, IFNL2, IFNL3, IFNL4, IFNW1, IGFL1, IGFLR1, IGLL1, IL11, IL17A, IL17C, IL23A, IL31, IL36A, IL9, INAFM1, ING2, INS, INSL3, INSL5, INSM1, IQCF6, IRF2BP1, IRF7, IRGC, IRX1, IRX2, IRX3, IRX5, ISG15, ISYNA1, IZUMO1R, IZUMO4, JMJD8, JOSD2, JUND, KCNA10, KCNA3, KCNA5, KCNF1, KCNJ11, KCTD11, KDM4E, KHDC1L, KHDC3L, KIF2B, KISS1R, KLF10, KLF14, KLF2, KLHDC7A, KLHDC7B, KLHDC9, KLHL33, KLHL38, KLK1, KLK10, KLK11, KLK12, KLK14, KLK3, KLK4, KLK7, KLK8, KLK9, KLRC4, KPLCE, KREMEN2, KRT10, KRT31, KRT37, KRT6C, KRT8, KRT81, KRTAP1-1, KRTAP1-3, KRTAP1-4, KRTAP1-5, KRTAP10-1, KRTAP10-10, KRTAP10-11, KRTAP10-12, KRTAP10-2, KRTAP10-3, KRTAP10-4, KRTAP10-5, KRTAP10-6, KRTAP10-7, KRTAP10-8, KRTAP10-9, KRTAP12-1, KRTAP12-2, KRTAP12-3, KRTAP12-4, KRTAP13-1, KRTAP13-2, KRTAP13-3, KRTAP13-4, KRTAP15-1, KRTAP16-1, KRTAP17-1, KRTAP19-1, KRTAP19-2, KRTAP19-3, KRTAP19-4, KRTAP19-5, KRTAP19-6, KRTAP19-7, KRTAP19-8, KRTAP2-1, KRTAP2-2, KRTAP2-3, KRTAP2-4, KRTAP20-1, KRTAP20-2, KRTAP20-3, KRTAP21-1, KRTAP21-2, KRTAP21-3, KRTAP22-1, KRTAP22-2, KRTAP23-1, KRTAP24-1, KRTAP25-1, KRTAP26-1, KRTAP27-1, KRTAP29-1, KRTAP3-2, KRTAP3-3, KRTAP4-1, KRTAP4-11, KRTAP4-12, KRTAP4-2, KRTAP4-3, KRTAP4-4, KRTAP4-5, KRTAP4-6, KRTAP4-7, KRTAP4-8, KRTAP4-9, KRTAP5-1, KRTAP5-10, KRTAP5-2, KRTAP5-3, KRTAP5-4, KRTAP5-5, KRTAP5-6, KRTAP5-7, KRTAP5-8, KRTAP5-9, KRTAP6-1, KRTAP6-2, KRTAP6-3, KRTAP9-2, KRTAP9-3, KRTAP9-4, KRTAP9-6, KRTAP9-7, KRTAP9-8, KRTAP9-9, LACRT, LALBA, LBX1, LCE1A, LCE1B, LCE1D, LCE1F, LCE2A, LCE2C, LCE2D, LCE3A, LCE3B, LCE3C, LCE3D, LCE3E, LCE4A, LCE5A, LCN1, LCN8, LCN9, LDHAL6B, LELP1, LENEP, LENG1, LENG9, LGALS7, LGALS7B, LHB, LILRA1, LILRA4, LILRA5, LIME1, LIN28A, LIN7B, LIPT2, LKAAEAR1, LMF1, LMF2, LMNTD2, LORICRIN, LRG1, LRRC10, LRRC14B, LRRC26, LRRC3, LRRC30, LTB4R2, LTC4S, LY6D, LY6H, LY6L, LYPD2, LYSET, MAFB, MAGEF1, MAGEL2, MAP1LC3C, MAS1, MBD3L2, MBD3L2B, MBD3L3, MBD3L4, MBD3L5, MBLAC1, MC3R, MC4R, MC5R, MCEMP1, MCUR1, MDP1, MED11, MESP1, METRN, METTL18, METTL26, MEX3B, MFSD6L, MICOS13, MIF, MIOX, MIS12, MMP23B, MOAP1, MOCS3, MOS, MPHOSPH8, MPV17L2, MRFAP1, MRFAP1L1, MRGBP, MRGPRD, MRGPRE, MRGPRG, MRGPRX4, MRPL17, MRPL27, MRPL28, MRPL36, MRPL41, MRPL51, MRPL52, MRPL54, MRPL57, MRPS12, MRPS2, MRPS26, MRPS34, MSC, MSGN1, MSRB1, MSX1, MT1A, MT1B, MT1E, MT1F, MT1G, MT1H, MT1HL1, MT1M, MT1X, MT2A, MT3, MT4, MTFP1, MTHFS, MUC17, MUC3A, MYF5, MYF6, MYL7, MYMX, MYOD1, MYOG, NACA2, NANOS2, NAPRT, NAT14, NAT8, NCBP2AS2, NDN, NDUFA3, NDUFAF8, NDUFB10, NEU2, NEURL2, NEUROD6, NEUROG1, NEUROG2, NEUROG3, NFKBIA, NGB, NHLRC1, NHLRC4, NHP2, NICOL1, NKG7, NKX1-2, NKX2-3, NKX2-6, NKX2-8, NKX3-1, NKX6-2, NLRP6, NME3, NNAT, NOG, NOP10, NPB, NPBWR2, NPFF, NPPA, NPPB, NPS, NPVF, NR2C2AP, NRARP, NRTN, NSMCE3, NT5C, NUDT16L1, NUDT18, NUDT8, NUPR1, NUPR2, OAZ1, OBP2A, OBP2B, OCEL1, OCM, OLIG1, OLIG2, OLIG3, OMP, OPN1SW, OR10A2, OR10A3, OR10A4, OR10A5, OR10A6, OR10A7, OR10AD1, OR10AG1, OR10G2, OR10G3, OR10G4, OR10G7, OR10G8, OR10G9, OR10H1, OR10H2, OR10H3, OR10H4, OR10H5, OR10J1, OR10J5, OR10K1, OR10K2, OR10P1, OR10Q1, OR10R2, OR10S1, OR10T2, OR10V1, OR10W1, OR10X1, OR10Z1, OR11G2, OR11H1, OR11H12, OR11H2, OR11H4, OR11H6, OR11L1, OR13C2, OR13C3, OR13C4, OR13C5, OR13C8, OR13C9, OR13D1, OR13F1, OR13G1, OR13J1, OR14A16, OR14C36, OR14I1, OR1A1, OR1A2, OR1B1, OR1C1, OR1D2, OR1D4, OR1D5, OR1E1, OR1E2, OR1F1, OR1G1, OR1I1, OR1J1, OR1J2, OR1J4, OR1L1, OR1L3, OR1L4, OR1L6, OR1L8, OR1M1, OR1N1, OR1N2, OR1Q1, OR1S1, OR1S2, OR2A1, OR2A12, OR2A14, OR2A2, OR2A25, OR2A4, OR2A42, OR2A5, OR2A7, OR2AE1, OR2AG1, OR2AG2, OR2AK2, OR2AP1, OR2AT4, OR2B11, OR2C1, OR2C3, OR2D2, OR2D3, OR2F1, OR2F2, OR2G2, OR2G3, OR2G6, OR2K2, OR2L2, OR2L3, OR2L5, OR2L8, OR2M2, OR2M3, OR2M4, OR2M5, OR2M7, OR2S2, OR2T1, OR2T10, OR2T11, OR2T12, OR2T2, OR2T27, OR2T29, OR2T3, OR2T33, OR2T34, OR2T35, OR2T4, OR2T5, OR2T6, OR2T8, OR2V1, OR2V2, OR2Y1, OR2Z1, OR3A1, OR3A2, OR3A3, OR4A15, OR4A16, OR4A47, OR4A5, OR4B1, OR4C11, OR4C12, OR4C13, OR4C15, OR4C16, OR4C3, OR4C46, OR4C6, OR4D1, OR4D10, OR4D11, OR4D2, OR4D5, OR4D6, OR4D9, OR4E2, OR4F15, OR4F16, OR4F21, OR4F29, OR4F3, OR4F5, OR4F6, OR4K1, OR4K13, OR4K14, OR4K15, OR4K17, OR4K2, OR4K5, OR4L1, OR4M1, OR4M2, OR4N4, OR4N5, OR4P4, OR4Q3, OR4S1, OR4S2, OR4X1, OR4X2, OR51A2, OR51A4, OR51A7, OR51B2, OR51B4, OR51B5, OR51B6, OR51D1, OR51F1, OR51F2, OR51G1, OR51G2, OR51I1, OR51I2, OR51L1, OR51M1, OR51Q1, OR51S1, OR51T1, OR51V1, OR52A5, OR52B2, OR52B4, OR52B6, OR52D1, OR52E2, OR52E4, OR52E6, OR52E8, OR52H1, OR52I1, OR52I2, OR52J3, OR52K1, OR52K2, OR52L1, OR52M1, OR52N1, OR52N2, OR52N4, OR52N5, OR52R1, OR52W1, OR56A1, OR56A3, OR56A4, OR56B1, OR56B4, OR5A1, OR5A2, OR5AC2, OR5AK2, OR5AN1, OR5AP2, OR5AR1, OR5AS1, OR5AU1, OR5B12, OR5B17, OR5B2, OR5B21, OR5B3, OR5C1, OR5D13, OR5D14, OR5D16, OR5D18, OR5F1, OR5H1, OR5H14, OR5H15, OR5H2, OR5H6, OR5I1, OR5J2, OR5K1, OR5K2, OR5K3, OR5K4, OR5L1, OR5L2, OR5M1, OR5M10, OR5M11, OR5M3, OR5M8, OR5M9, OR5P2, OR5P3, OR5T1, OR5T2, OR5T3, OR5W2, OR6A2, OR6B1, OR6B2, OR6B3, OR6C1, OR6C2, OR6C3, OR6C4, OR6C6, OR6C65, OR6C68, OR6C70, OR6C74, OR6C75, OR6C76, OR6F1, OR6K2, OR6K3, OR6K6, OR6M1, OR6N1, OR6N2, OR6P1, OR6Q1, OR6S1, OR6T1, OR6V1, OR6X1, OR6Y1, OR7A10, OR7A17, OR7C1, OR7C2, OR7D2, OR7D4, OR7E24, OR7G1, OR7G2, OR7G3, OR8A1, OR8B12, OR8B2, OR8B3, OR8B4, OR8B8, OR8D1, OR8D2, OR8D4, OR8G5, OR8H1, OR8H2, OR8H3, OR8I2, OR8J1, OR8J3, OR8K1, OR8K3, OR8K5, OR8U1, OR8U3, OR9A2, OR9A4, OR9G1, OR9G4, OR9I1, OR9K2, OR9Q2, ORM1, ORM2, OSCAR, OSGEP, OTOS, OVCA2, OVOL3, OXA1L, OXCT2, OXER1, OXLD1, OXT, P2RY11, PABPC3, PABPN1L, PAEP, PAPOLB, PAQR4, PATE1, PATE2, PATE3, PAXX, PBOV1, PCDH8, PCK1, PCP2, PDF, PDHA2, PDIA2, PDX1, PET100, PET117, PEX39, PF4, PF4V1, PFN3, PGAM2, PGBD4, PGGHG, PGK2, PGLYRP1, PGP, PHKG1, PHLDA2, PHLDA3, PHPT1, PI3, PIGBOS1, PIGY, PIP4P1, PLA2G2E, PLPP6, PLPPR3, PMAIP1, PNMA1, PNMA8A, PNP, POLE3, POLR2E, POLR2I, POM121L12, POP5, POP7, POU3F1, POU4F3, POU5F1B, PPBP, PPDPF, PPIAL4G, PPIH, PPP1R15A, PPP1R27, PPP1R35, PPP1R3G, PPP3R2, PPY, PRAC1, PRAMEF12, PRAMEF2, PRAMEF7, PRF1, PRKACG, PRLH, PRLHR, PRM1, PRM2, PRM3, PRND, PROP1, PRPS1L1, PRR15, PRR18, PRR22, PRR9, PRSS22, PRSS56, PRSS57, PRTN3, PSAPL1, PSENEN, PSMB11, PSMB6, PSME1, PTGIR, PTH2, PTTG2, PTX4, PUSL1, PYCR2, PYDC1, PYDC2, QRFP, RAC3, RAN, RANGRF, RASD1, RASSF7, RAX2, RBMXL2, RD3L, REEP4, REG1A, REG1B, REG3A, REG3G, RELL2, REM2, REP15, RETN, RFPL3, RFPL4A, RFPL4AL1, RHBDL1, RHOB, RILP, RIPK3, RLN3, RNASE1, RNASE10, RNASE12, RNASE13, RNASE2, RNASE3, RNASE6, RNASE7, RNASE8, RNASE9, RNASEH1, RNASEK, RNF113B, RNF133, RNF148, RNF151, RNF181, RNF183, RNF186, RNF208, RNF223, RNF224, RNF225, RNF227, RNF26, ROMO1, RPAP2, RPL10L, RPL13, RPL17, RPL18, RPL18A, RPL41, RPL7, RPL7A, RPLP2, RPP25L, RPRM, RPRML, RPS11, RPS15, RPS16, RPS2, RPS21, RPS25, RPS28, RPS3A, RPUSD1, RRAGA, RRS1, RTL1, RTL6, RTP1, RTP3, RTP4, RTP5, S100A12, S100A3, S100A6, S100A8, S100B, S100P, S1PR1, S1PR4, SAA1, SAP25, SAT2, SBK2, SBK3, SBSN, SCGB1C1, SCGB1D2, SCGB1D4, SCGB2A2, SCGB3A1, SCO2, SCP2D1, SCT, SDF2L1, SDHAF1, SDR39U1, SERPINA4, SERTAD3, SF3B5, SFN, SFT2D3, SFTPA1, SFTPA2, SH3BGRL3, SHE, SIGLEC14, SIT1, SIX2, SIX3, SLAMF9, SLC10A5, SLC16A11, SLC16A13, SLC18A3, SLC25A1, SLC25A2, SLC25A52, SLC2A4RG, SLC30A7, SLC35B2, SLC35G3, SLC35G4, SLC35G5, SLC35G6, SLC39A2, SLC52A3, SLC7A4, SLPI, SLURP1, SMIM1, SMIM26, SMIM30, SMIM32, SMPD1, SNAI3, SNAPC2, SNRNP27, SOCS3, SOFU1, SOHLH1, SOWAHB, SOX1, SOX12, SOX14, SOX15, SOX17, SOX18, SOX2, SOX21, SOX8, SP5, SP8, SP9, SPAAR, SPACA4, SPATA25, SPATA2L, SPATA46, SPDYE4, SPEF1, SPEM1, SPEM2, SPINT3, SPMIP10, SPPL2C, SPRED3, SPRR1A, SPRR1B, SPRR2A, SPRR2D, SPRR2F, SPRR2G, SPRR3, SPRR4, SPRYD4, SPZ1, SRARP, SRMS, SRP14, SRP19, SRSF6, SRSF8, SRXN1, SSNA1, SST, SSTR2, SSTR4, STH, STMN3, STPG3, STUB1, SUMO4, SURF1, SURF2, SURF6, SWSAP1, SYCN, SYNGR2, SYNGR3, TAAR1, TAAR5, TAAR6, TAAR8, TAAR9, TACSTD2, TAF1C, TAF7, TAL2, TAS2R10, TAS2R13, TAS2R16, TAS2R19, TAS2R20, TAS2R3, TAS2R30, TAS2R31, TAS2R38, TAS2R39, TAS2R4, TAS2R40, TAS2R41, TAS2R42, TAS2R43, TAS2R46, TAS2R5, TAS2R50, TAS2R60, TAS2R7, TAS2R8, TAS2R9, TAX1BP3, TBCC, TCF15, TCIM, TCL1A, TEDDM1, TEX44, TEX47, TFF1, TFF2, TFF3, TFPT, TGFBR3L, THAP7, THOC6, THPO, TIGD1, TIGD2, TIGD5, TIMM10B, TIMM13, TIMM22, TIMM8B, TINF2, TLCD2, TLNRD1, TMEM102, TMEM107, TMEM114, TMEM121, TMEM121B, TMEM141, TMEM147, TMEM158, TMEM160, TMEM174, TMEM176A, TMEM190, TMEM203, TMEM210, TMEM215, TMEM225, TMEM235, TMEM238, TMEM239, TMEM250, TMEM253, TMEM256, TMEM263, TMEM278, TMEM52, TMEM74B, TMEM81, TMEM86B, TMEM88, TMEM89, TMEM95, TMSB10, TMUB1, TNFRSF13C, TNFRSF17, TNFRSF18, TNFRSF4, TNFRSF6B, TNFSF13, TNFSF14, TNFSF9, TNNI2, TNNI3, TNP1, TNP2, TOMM6, TOR1AIP2, TPBGL, TPGS1, TPI1, TPRG1L, TPSAB1, TPSB2, TPSD1, TPSG1, TRAM1L1, TRAPPC1, TRAPPC5, TRIAP1, TRIML1, TRMT112, TSEN34, TSR3, TSSC4, TSSK1B, TSSK2, TSSK4, TSTD1, TUBB4B, TUSC1, TXNDC17, TXNDC2, TYMP, U2AF1L4, UBB, UBC, UBE2S, UBL4B, UBL5, UBQLN3, UBQLNL, UFSP1, UNCX, UQCR10, UQCRQ, URM1, USE1, USP17L1, USP17L10, USP17L11, USP17L12, USP17L15, USP17L17, USP17L2, USP17L24, USP17L25, USP17L26, USP17L27, USP17L28, USP17L29, USP17L3, USP17L30, USP17L4, USP17L5, USP17L7, USP17L8, UTF1, UTS2R, VAMP2, VENTX, VGF, VHLL, VMO1, VN1R1, VN1R2, VN1R4, VPREB1, VPREB3, WFDC10A, WFDC12, XCL2, YDJC, ZBTB18, ZCCHC3, ZIC2, ZMYND15, ZNF138, ZNF414, ZNF524, ZNF576, ZNF579, ZNF593, ZNF628, ZNF669, ZNF784, ZNF80, ZNHIT2, ZNRF4
Column: 41467_2020_20087_MOESM11_ESM.xlsx-Supplementary_Data_8B-Genes_withSNPs_r05_100kb
Caption: S-LDSC. We determined that the non-coding annotations retained the bulk of the overall signals (**8**)  Supplementary Dataset 8

Genes (1766): ABHD11, ABHD16B, ACKR1, ACKR5, ACP4, ACTA1, ACTBL2, ACTL7A, ACTL7B, ACTL9, ACTRT2, ADAD2, ADM, ADM2, ADM5, ADO, ADRA2C, ADRB1, ADRB2, AGAP2, AGRP, AHSP, AJM1, AK2, ALKBH7, ALPG, ALPI, ALPP, AMH, ANKRD63, ANKRD65, ANKRD9, ANP32D, ANTKMT, APCS, APEX1, APOA1, APOA2, APOA4, APOA5, APOC2, APOC3, APOE, APRT, ARC, ARF6, ARL14, ARL16, ARL4A, ARL4C, ARL4D, ARMH2, ARMS2, ART5, ASCL1, ASCL2, ASCL4, ASPDH, ATOH1, ATOH7, ATP5F1D, ATP5MC1, ATP5ME, ATP5MGL, ATP6V1F, ATXN3, ATXN7L3B, AURKAIP1, AURKC, AVP, B3GALT6, BACC1, BAK1, BANF1, BARX1, BGLAP, BHLHA15, BHLHA9, BHLHE23, BLID, BLOC1S3, BLOC1S4, BOD1L2, BORCS6, BRICD5, BST2, BSX, BTBD6, BTG1, C10orf120, C10orf62, C10orf95, C11orf68, C11orf86, C11orf91, C12orf71, C15orf62, C16orf90, C17orf100, C17orf107, C17orf58, C19orf33, C19orf73, C19orf84, C1QA, C1QL2, C1QTNF12, C1QTNF8, C1orf122, C1orf74, C20orf141, C21orf140, C22orf15, C22orf31, C2CD4B, C2CD4C, C2CD4D, C6orf120, C8G, C8orf48, CABS1, CALHM6, CALML3, CALML5, CALML6, CAMK2N2, CAPNS2, CAPZA3, CARD18, CARTPT, CAVIN3, CBLN3, CBR1, CBY3, CCDC166, CCDC177, CCDC182, CCDC184, CCDC185, CCDC188, CCDC54, CCDC78, CCDC8, CCDC85B, CCDC89, CCER2, CCIN, CCL1, CCL11, CCL13, CCL19, CCL2, CCL20, CCL21, CCL23, CCL27, CCL3, CCL3L3, CCL4, CCL7, CCL8, CCN1, CCN2, CCN4, CCNO, CCR8, CCT8L2, CD14, CD1A, CD1B, CD1C, CD1E, CD300C, CD52, CD68, CD7, CDK2AP2, CDKN1C, CDKN2AIP, CDKN2D, CDRT15, CDRT15L2, CDT1, CEBPA, CEBPB, CEBPE, CEND1, CENPB, CER1, CETN1, CFAP126, CFAP184, CFD, CFL2, CGB1, CGB2, CGB3, CGB5, CGB7, CGB8, CH25H, CHCHD1, CHCHD10, CHMP1B, CHRM4, CHST14, CIAO2B, CIMAP1B, CIMIP2B, CITED2, CITED4, CKS1B, CLDN17, CLDN22, CLDN23, CLDN24, CLDN25, CLDN3, CLDN8, CLDN9, CLDND2, CLEC11A, CLEC14A, CLEC2D, CLEC4G, CLIC3, CLPS, CLPSL2, CMA1, CMTM5, CNTF, COMTD1, CORT, COX5B, COX6A1, COX6A2, COX7A1, COX8A, COX8C, CPTP, CRB3, CRCT1, CRH, CRP, CRYGA, CRYGB, CRYGC, CRYGD, CSF2, CSF3, CSH1, CSH2, CSHL1, CSNK1A1L, CSNK2A3, CST1, CST11, CST2, CST4, CST5, CST6, CST9, CST9L, CSTB, CTAGE9, CTRB2, CTSG, CTXN1, CXCL1, CXCL10, CYP2W1, CYSLTR2, CYSRT1, CYTL1, DBX1, DCXR, DDI1, DDI2, DDIT4, DEFA1, DEFA1B, DEFA3, DEFA4, DEFA5, DEFA6, DEFB1, DEFB103A, DEFB103B, DEFB108B, DEFB113, DEFB115, DEFB126, DEFB127, DEFB128, DEFB129, DEFB131A, DEFB131B, DEFB132, DEFB134, DEFB135, DEFB136, DERL3, DIO3, DLX2, DNAJC30, DNASE1L2, DND1, DOLK, DPM3, DPPA5, DPRX, DRAP1, DRD1, DRD4, DUSP1, DUSP23, DUSP28, DYNLT4, EBLN1, EBLN2, EDDM3A, EDDM3B, EEF1B2, EID1, EID2, EID2B, EID3, EIF1, EIF1B, EIF4EBP3, EIF5AL1, ELANE, ELOA2, EMC6, EMC9, ENHO, EPO, ERICH4, ERLN, ERVV-1, ESCO1, ETV2, EVA1B, EXOSC4, FABP2, FABP7, FAM167B, FAM170B, FAM181B, FAM187B, FAM209B, FAM241B, FAM24A, FAM43A, FAM43B, FAM50B, FAM89B, FANCF, FAU, FCF1, FEM1A, FERD3L, FFAR1, FFAR3, FGF21, FGF22, FGF4, FGFBP1, FGFBP3, FIBIN, FITM1, FJX1, FNDC10, FNDC11, FOS, FOXB2, FOXC1, FOXC2, FOXD3, FOXD4, FOXD4L1, FOXE3, FOXF1, FOXI1, FOXI2, FOXK2, FOXL1, FOXQ1, FOXS1, FRAT1, FRAT2, FREY1, FRG2B, FSCB, FSTL3, FTL, FTMT, FUOM, FUT7, FXYD1, FZD10, FZD2, FZD9, G0S2, GABARAP, GADD45A, GADD45B, GADD45G, GALR2, GALR3, GARIN3, GARIN4, GARIN6, GAS1, GAST, GBX2, GCNT4, GFER, GFRA4, GGT6, GGTLC1, GGTLC2, GH1, GH2, GHSR, GJA10, GJA4, GJB4, GJB5, GJD2, GK2, GLG1, GLTPD2, GMCL2, GNG13, GNG3, GNG8, GNMT, GNRH2, GON7, GP1BA, GP1BB, GP5, GP9, GPHA2, GPIHBP1, GPR148, GPR15, GPR150, GPR151, GPR152, GPR21, GPR25, GPR27, GPR31, GPR32, GPR33, GPR45, GPR52, GPR6, GPR62, GPX1, GPX2, GPX4, GSC, GSC2, GSTP1, GSX1, GTPBP8, GTSF1L, GUCA2A, GUCA2B, GZMB, GZMH, GZMM, H1-0, H1-10, H1-7, H2AC20, H2AC21, H2AC25, H2AJ, H2AX, H2AZ1, H2BC26, H3-4, H3-5, H3C13, H3C14, H3C15, H4C11, H4C3, H4C8, HAMP, HAND1, HASPIN, HBA1, HBA2, HBB, HBD, HBG1, HBQ1, HBZ, HCAR2, HCAR3, HCFC1R1, HCRT, HCST, HDDC3, HDGFL1, HDHD3, HELT, HEMK2, HEPN1, HES1, HES3, HES4, HES5, HES6, HES7, HIGD2A, HILPDA, HINT2, HMX2, HMX3, HNRNPCL1, HNRNPCL4, HOXA4, HOXA5, HOXB1, HOXB5, HOXC4, HOXC5, HOXD1, HOXD12, HOXD4, HOXD8, HOXD9, HPDL, HRAS, HRC, HRCT1, HS3ST6, HSPA6, HSPB1, HSPB3, HSPB9, HTR1A, HTR1B, HTR1F, HUS1B, ICAM4, ID1, ID3, ID4, IER5, IER5L, IFI27L2, IFITM1, IFITM5, IFNA1, IFNA10, IFNA13, IFNA14, IFNA16, IFNA17, IFNA2, IFNA21, IFNA4, IFNA5, IFNA6, IFNA7, IFNA8, IFNB1, IFNE, IFNK, IFNL1, IFNL2, IFNL3, IFNL4, IFNW1, IGFALS, IGFL1, IGFLR1, IL17A, IL17C, IL23A, IL31, IL36A, IL9, INAFM1, ING2, INKA1, INS, IQCF2, IQCF5, IQCF6, IRF2BP1, IRF7, IRGC, IRX1, IRX3, IRX5, ISG15, IZUMO1R, IZUMO3, IZUMO4, JMJD8, JUNB, JUND, KCNA10, KCNA3, KCNA5, KCNF1, KCNJ11, KCTD11, KDM4E, KHDC1L, KHDC3L, KIF2B, KISS1R, KLF14, KLF2, KLHDC7B, KLHDC9, KLK1, KLK3, KLK4, KLRC4, KPLCE, KREMEN2, KRT18, KRT31, KRT37, KRT6B, KRT6C, KRT8, KRTAP1-1, KRTAP1-3, KRTAP1-4, KRTAP1-5, KRTAP10-1, KRTAP10-10, KRTAP10-11, KRTAP10-12, KRTAP10-2, KRTAP10-3, KRTAP10-4, KRTAP10-5, KRTAP10-6, KRTAP10-7, KRTAP10-8, KRTAP10-9, KRTAP12-1, KRTAP12-2, KRTAP12-3, KRTAP12-4, KRTAP13-1, KRTAP13-2, KRTAP13-3, KRTAP13-4, KRTAP15-1, KRTAP16-1, KRTAP17-1, KRTAP19-1, KRTAP19-2, KRTAP19-3, KRTAP19-4, KRTAP19-5, KRTAP19-6, KRTAP19-7, KRTAP19-8, KRTAP2-1, KRTAP2-2, KRTAP2-3, KRTAP2-4, KRTAP20-1, KRTAP20-2, KRTAP20-3, KRTAP21-1, KRTAP21-2, KRTAP21-3, KRTAP22-1, KRTAP22-2, KRTAP23-1, KRTAP24-1, KRTAP25-1, KRTAP26-1, KRTAP27-1, KRTAP29-1, KRTAP3-2, KRTAP3-3, KRTAP4-1, KRTAP4-11, KRTAP4-12, KRTAP4-2, KRTAP4-3, KRTAP4-4, KRTAP4-5, KRTAP4-6, KRTAP4-7, KRTAP4-8, KRTAP4-9, KRTAP5-1, KRTAP5-10, KRTAP5-2, KRTAP5-3, KRTAP5-4, KRTAP5-5, KRTAP5-6, KRTAP5-7, KRTAP5-8, KRTAP5-9, KRTAP6-1, KRTAP6-2, KRTAP6-3, KRTAP9-2, KRTAP9-3, KRTAP9-4, KRTAP9-6, KRTAP9-7, KRTAP9-8, KRTAP9-9, KTI12, LALBA, LBX1, LCE1A, LCE1B, LCE1C, LCE1D, LCE1E, LCE1F, LCE2A, LCE2C, LCE2D, LCE3A, LCE3B, LCE3C, LCE3D, LCE3E, LCE4A, LCE5A, LCN1, LCN8, LCN9, LDHAL6B, LEAP2, LELP1, LENEP, LENG1, LENG9, LGALS7, LGALS7B, LHB, LILRA4, LILRA5, LIME1, LIN28A, LIN7B, LIPT2, LKAAEAR1, LMF1, LMF2, LORICRIN, LRG1, LRRC10, LRRC10B, LRRC14B, LRRC26, LRRC30, LRRC3C, LTB4R2, LTC4S, LY6D, LY6H, LY6L, LYPD2, LYSET, MAB21L1, MAFB, MAGEF1, MAGEL2, MAP1LC3C, MAS1, MBD3L2, MBD3L2B, MBD3L3, MBD3L4, MBD3L5, MBLAC1, MC3R, MC4R, MC5R, MCEMP1, MCUR1, MDP1, MEA1, MED11, MESP1, METRN, METTL18, METTL26, MFSD6L, MGAT2, MICOS13, MIEN1, MIF, MIOX, MIS12, MMP23B, MOAP1, MOCS3, MOS, MPHOSPH8, MPV17L2, MRFAP1, MRFAP1L1, MRGBP, MRGPRD, MRGPRG, MRGPRX4, MRPL12, MRPL17, MRPL28, MRPL36, MRPL41, MRPL51, MRPL53, MRPL57, MRPS12, MRPS2, MRPS26, MRPS34, MSC, MSGN1, MSRB1, MSX1, MT1A, MT1B, MT1E, MT1F, MT1G, MT1H, MT1HL1, MT1M, MT1X, MT2A, MT3, MT4, MTFP1, MTHFS, MUC17, MUC3A, MUSTN1, MYF5, MYF6, MYL7, MYMX, MYOD1, MYOG, NACA2, NANOS2, NAP1L5, NAPRT, NAT14, NAT8, NAXE, NCBP2AS2, NDN, NDUFAF8, NDUFB10, NEU2, NEURL2, NEUROD6, NEUROG1, NEUROG2, NEUROG3, NFKBIA, NHLRC1, NHLRC4, NHP2, NKG7, NKX1-2, NKX2-3, NKX2-6, NKX2-8, NKX3-1, NKX6-2, NME3, NNAT, NOG, NOP10, NPB, NPBWR2, NPFF, NPPA, NPPB, NPS, NPVF, NR2C2AP, NRARP, NRTN, NSMCE3, NT5C, NUBP2, NUDT16L1, NUDT18, NUDT8, NUPR1, NUPR2, OAZ1, OBP2A, OBP2B, OCEL1, OLIG1, OLIG2, OLIG3, OMP, OPN1SW, OR10A2, OR10A3, OR10A4, OR10A5, OR10A6, OR10A7, OR10AD1, OR10AG1, OR10G2, OR10G3, OR10G4, OR10G7, OR10G8, OR10G9, OR10H1, OR10H2, OR10H3, OR10H4, OR10H5, OR10J1, OR10J5, OR10K1, OR10K2, OR10P1, OR10Q1, OR10R2, OR10S1, OR10T2, OR10V1, OR10W1, OR10X1, OR10Z1, OR11G2, OR11H1, OR11H12, OR11H2, OR11H4, OR11H6, OR11L1, OR13C2, OR13C3, OR13C4, OR13C5, OR13C8, OR13C9, OR13D1, OR13F1, OR13G1, OR13J1, OR14A16, OR14C36, OR14I1, OR1A1, OR1A2, OR1B1, OR1C1, OR1D2, OR1D4, OR1D5, OR1E1, OR1E2, OR1F1, OR1G1, OR1I1, OR1J1, OR1J2, OR1J4, OR1L1, OR1L3, OR1L4, OR1L6, OR1L8, OR1M1, OR1N1, OR1N2, OR1Q1, OR1S1, OR1S2, OR2A1, OR2A12, OR2A14, OR2A2, OR2A25, OR2A4, OR2A42, OR2A5, OR2AE1, OR2AG1, OR2AG2, OR2AK2, OR2AP1, OR2AT4, OR2B11, OR2C1, OR2C3, OR2D2, OR2D3, OR2F1, OR2F2, OR2G2, OR2G3, OR2G6, OR2K2, OR2L2, OR2L3, OR2L5, OR2L8, OR2M2, OR2M3, OR2M4, OR2M5, OR2M7, OR2S2, OR2T1, OR2T10, OR2T11, OR2T12, OR2T2, OR2T27, OR2T29, OR2T3, OR2T33, OR2T34, OR2T35, OR2T4, OR2T5, OR2T6, OR2T8, OR2V1, OR2V2, OR2Y1, OR2Z1, OR3A1, OR3A2, OR3A3, OR4A15, OR4A16, OR4A47, OR4A5, OR4B1, OR4C11, OR4C12, OR4C13, OR4C15, OR4C16, OR4C3, OR4C46, OR4C6, OR4D1, OR4D10, OR4D11, OR4D2, OR4D5, OR4D6, OR4D9, OR4E2, OR4F15, OR4F21, OR4F6, OR4K1, OR4K13, OR4K14, OR4K15, OR4K17, OR4K2, OR4K5, OR4L1, OR4M1, OR4M2, OR4N4, OR4N5, OR4P4, OR4Q3, OR4S1, OR4S2, OR4X1, OR4X2, OR51A2, OR51A4, OR51A7, OR51B2, OR51B4, OR51B5, OR51B6, OR51D1, OR51F1, OR51F2, OR51G1, OR51G2, OR51I1, OR51I2, OR51L1, OR51M1, OR51Q1, OR51S1, OR51T1, OR51V1, OR52A5, OR52B2, OR52B4, OR52B6, OR52D1, OR52E2, OR52E4, OR52E6, OR52E8, OR52H1, OR52I1, OR52I2, OR52J3, OR52K1, OR52K2, OR52L1, OR52M1, OR52N1, OR52N2, OR52N4, OR52N5, OR52R1, OR52W1, OR56A1, OR56A3, OR56A4, OR56B1, OR56B4, OR5A1, OR5A2, OR5AC2, OR5AK2, OR5AN1, OR5AP2, OR5AR1, OR5AS1, OR5AU1, OR5B12, OR5B17, OR5B2, OR5B21, OR5B3, OR5C1, OR5D13, OR5D14, OR5D16, OR5D18, OR5F1, OR5H1, OR5H14, OR5H15, OR5H2, OR5H6, OR5I1, OR5J2, OR5K1, OR5K2, OR5K3, OR5K4, OR5L1, OR5L2, OR5M1, OR5M10, OR5M11, OR5M3, OR5M8, OR5M9, OR5P2, OR5P3, OR5T1, OR5T2, OR5T3, OR5W2, OR6A2, OR6B1, OR6B2, OR6B3, OR6C1, OR6C2, OR6C3, OR6C4, OR6C6, OR6C65, OR6C68, OR6C70, OR6C74, OR6C75, OR6C76, OR6F1, OR6K2, OR6K3, OR6K6, OR6M1, OR6N1, OR6N2, OR6P1, OR6Q1, OR6S1, OR6T1, OR6V1, OR6X1, OR6Y1, OR7A10, OR7A17, OR7C1, OR7C2, OR7D2, OR7D4, OR7E24, OR7G1, OR7G2, OR7G3, OR8A1, OR8B12, OR8B2, OR8B3, OR8B4, OR8B8, OR8D1, OR8D2, OR8D4, OR8G5, OR8H1, OR8H2, OR8H3, OR8I2, OR8J1, OR8J3, OR8K1, OR8K3, OR8K5, OR8U1, OR8U3, OR9A2, OR9A4, OR9G1, OR9G4, OR9I1, OR9K2, OR9Q2, ORM1, ORM2, OST4, OTOS, OTUD1, OVCA2, OVOL3, OXCT2, OXER1, OXLD1, OXT, P2RY1, P2RY11, PABIR1, PABPC3, PABPN1L, PAEP, PAPOLB, PAQR4, PARD6A, PATE1, PATE2, PATE3, PAXX, PBOV1, PCBP1, PCP2, PDF, PDHA2, PDIA2, PET100, PEX39, PF4, PF4V1, PFN1, PFN3, PGAM2, PGBD4, PGK2, PGLYRP1, PGP, PHKG1, PHLDA2, PHLDA3, PHPT1, PI3, PIGBOS1, PIGY, PIM3, PIP4P1, PLA2G2E, PLPP6, PMAIP1, PMCH, PNMA1, PNMA8A, PNMT, POLE3, POLR2I, POM121L12, POP5, POP7, POU3F1, POU4F3, PPBP, PPDPF, PPIH, PPP1R14B, PPP1R15A, PPP1R27, PPP1R2B, PPP1R35, PPP1R3G, PPP3R2, PPY, PRAC1, PRAMEF1, PRAMEF10, PRAMEF12, PRAMEF2, PRB3, PRB4, PRH1, PRH2, PRKACG, PRLH, PRLHR, PRM1, PRM2, PRM3, PRMT6, PROP1, PRP4K, PRPS1L1, PRR15, PRR18, PRR22, PRR23A, PRR23B, PRR23C, PRR9, PRSS1, PSAPL1, PSENEN, PSMB11, PSMB6, PSME1, PSMG3, PSPN, PTF1A, PTH2, PTTG2, PTX4, PUSL1, PYDC1, PYDC2, QRFP, RAB6C, RAB6D, RAC3, RANGRF, RARRES2, RASD1, RASL11A, RASSF7, RAX2, RBMXL2, RD3L, REEP4, REG1A, REG1B, REG3A, REG3G, REP15, RETN, REX1BD, RFNG, RFPL3, RFPL4A, RFPL4AL1, RGS2, RGS9BP, RHBDL1, RHOB, RHOV, RILP, RNASE1, RNASE12, RNASE13, RNASE2, RNASE3, RNASE6, RNASE7, RNASE8, RNASE9, RNASEH1, RNASEK, RNF113B, RNF133, RNF148, RNF151, RNF181, RNF186, RNF208, RNF223, RNF224, RNF225, RNF227, ROMO1, RPAP2, RPEL1, RPL10L, RPL13, RPL17, RPL36AL, RPL41, RPL7A, RPL8, RPLP2, RPP25L, RPRM, RPRML, RPS11, RPS12, RPS15, RPS16, RPS2, RPS21, RPS25, RPS27, RPS27A, RPS28, RPS3A, RPUSD1, RRAGA, RRS1, RTP1, RTP3, RTP4, RTP5, RXFP3, RXFP4, S100A12, S100A3, S100A6, S100A7, S100A8, S100A9, S100P, SAA1, SAP25, SAT2, SBK3, SCGB1C1, SCGB1D1, SCGB1D2, SCGB1D4, SCGB2A2, SCGB3A1, SCO2, SCP2D1, SCRN2, SCT, SDF2L1, SDHAF1, SDR39U1, SEMG1, SEMG2, SF3B5, SFN, SFT2D3, SFTPA1, SFTPA2, SH3BGRL3, SHE, SIGLEC14, SIGMAR1, SIT1, SIX2, SIX3, SLAMF9, SLC10A5, SLC16A11, SLC16A13, SLC18A3, SLC22A31, SLC25A1, SLC25A11, SLC25A2, SLC25A52, SLC2A4RG, SLC30A7, SLC33A2, SLC35B2, SLC35D3, SLC35G3, SLC35G4, SLC35G5, SLC35G6, SLC39A2, SLC7A4, SLPI, SLURP1, SMIM1, SMIM26, SMIM30, SMIM32, SMPD2, SNAPC2, SNRNP27, SOCS3, SOFU1, SOWAHB, SOX12, SOX14, SOX15, SOX17, SOX18, SOX2, SOX21, SOX8, SP5, SP8, SPAAR, SPACA4, SPATA25, SPATA2L, SPATA46, SPEF1, SPEM1, SPEM2, SPINT3, SPINT4, SPMIP10, SPPL2C, SPRED3, SPRR1A, SPRR1B, SPRR2A, SPRR2D, SPRR2F, SPRR2G, SPRR3, SPRR4, SPRYD4, SPZ1, SRARP, SRP19, SRSF2, SRSF8, SSNA1, SST, SSTR4, STH, STMN3, STPG3, STUB1, SUMO4, SURF1, SURF2, SURF6, SWSAP1, SYCN, SYNGR2, SYNGR3, TAAR1, TAAR5, TAAR6, TAAR8, TAAR9, TACSTD2, TAF7, TAL2, TAS1R3, TAS2R10, TAS2R13, TAS2R16, TAS2R19, TAS2R20, TAS2R3, TAS2R30, TAS2R31, TAS2R38, TAS2R39, TAS2R4, TAS2R40, TAS2R41, TAS2R42, TAS2R43, TAS2R46, TAS2R5, TAS2R50, TAS2R60, TAS2R7, TAS2R8, TAS2R9, TBCC, TCAP, TCIM, TCL1A, TEDDM1, TEX44, TEX47, TEX51, TFF1, TFF2, TFF3, TGFBR3L, THAP7, THOC6, THRSP, TIGD1, TIGD2, TIGD5, TIMM10, TIMM13, TIMM8B, TKTL2, TLCD2, TLNRD1, TMEM102, TMEM107, TMEM114, TMEM141, TMEM147, TMEM158, TMEM160, TMEM174, TMEM176A, TMEM185B, TMEM190, TMEM203, TMEM210, TMEM215, TMEM225, TMEM229A, TMEM239, TMEM250, TMEM256, TMEM263, TMEM278, TMEM52, TMEM81, TMEM86B, TMEM88, TMEM89, TMEM95, TMSB10, TMUB1, TNFRSF13C, TNFRSF17, TNFRSF18, TNFRSF4, TNFRSF6B, TNFSF13, TNFSF9, TNNI2, TNP1, TNP2, TOMM22, TOMM6, TOR1AIP2, TPBGL, TPD52L3, TPSAB1, TPSB2, TPSD1, TPSG1, TRAM1L1, TRAPPC1, TRAPPC2L, TRAPPC5, TRIAP1, TRMT112, TRPT1, TSEN2, TSEN34, TSPO2, TSPYL6, TSR3, TSSC4, TSSK1B, TSSK2, TSSK4, TSTD1, TTC9B, TUBA3C, TUBA3D, TUBB4B, TUSC1, TXNDC17, TXNDC2, TYMP, U2AF1L4, UBB, UBE2C, UBL4B, UBL5, UBQLN3, UBQLNL, UCN, UFSP1, UNCX, UQCR10, UQCRQ, URM1, USE1, USP17L10, USP17L11, USP17L12, USP17L15, USP17L24, USP17L25, USP17L26, USP17L27, USP17L28, USP17L29, USP17L30, USP17L5, UTF1, UTP3, UTS2R, VENTX, VGF, VHLL, VMO1, VN1R1, VN1R2, VN1R4, VPREB1, VPREB3, WFDC10A, WFDC12, XCL2, YDJC, ZBED2, ZBTB42, ZCCHC3, ZFP36, ZNF138, ZNF414, ZNF524, ZNF579, ZNF593, ZNF669, ZNF784, ZNF80, ZNF830, ZNHIT2, ZNRF4
Column: 41467_2020_20087_MOESM11_ESM.xlsx-Supplementary_Data_8B-Genes_withSNPs_allSNPs_100kb
Caption: S-LDSC. We determined that the non-coding annotations retained the bulk of the overall signals (**8**)  Supplementary Dataset 8

Paper: PMC7721881 (part 7 of 81)
